Paper: PMC1919476
Gene lists read by software from the paper's tables and supplementary files (Rummagene). Names were converted to human gene symbols, whatever the organism studied; row order is not kept.

Column: gkm347.nxml--HGNC
Caption: not present in any of the five spliceosome preparations listed in Tables 1–3. In **Table 4**  Known pre-mRNA processing proteins not present in any purified splicing complexCWF19L1CWF19L2PRPF18DHX38–PCF11CLP1HCAP1ZMAT2CCDC49CSTF1CSTF2C16ORF33
Genes (10): CLP1, CSTF1, CSTF2, CWC25, CWF19L1, CWF19L2, DHX38, PCF11, PRPF18, ZMAT2

Column: gkm347.nxml--Polypeptide
Genes (31): ACTL6A, BRD8, CCDC47, ERH, LRPPRC, MED12, MFAP1, NCBP3, NOP58, NUP107, NUP133, NUP153, NUP205, NUP210, NUP214, NUP35, NUP54, NUP88, NUP93, NUP98, SMARCA2, SMARCA5, SMARCB1, SMARCC1, SMARCD1, SMARCD2, SMARCE1, SND1, SSRP1, WBP4, ZFPM1

Column: gkm347.nxml--ENSEMBL_accession
Genes (13): CLP1, CPSF7, CSTF1, CSTF2, CWF19L1, CWF19L2, DHX38, PCF11, PRPF18, RNGTT, SNRNP25, SNRNP35, ZMAT2
